Gene lists read by software from the paper's tables and supplementary files (Rummagene). Names were converted to human gene symbols, whatever the organism studied; row order is not kept.

Genes (45): ABCA2, ACTB, AKAP6, ASPM, ATL2, CALM1, COL6A5, DDX60L, ECM1, ECPAS, EFHD2, ENC1, ETAA1, EXOC7, FANCB, H1-2, IRAG1, ITPR1, KIF1B, KIF26B, MAP4, MGAM, MSH5, MYH9, MYL10, MYL6, NAV3, PLIN3, PLPP6, PLXNA2, PRSS3, PRSS37, RPRD2, RYR1, RYR2, SETD1B, TACC2, TPM1, TPM2, TPM3, TPM4, TTBK2, YBX1, ZFHX4, ZNF462
Column: 41419_2020_Article_2337.nxml--Function
Caption: We next used liquid chromatography and tandem mass spectrometry (LC-MS/MS) to screen the particular S**1**  Analysis of protein interaction about S100A16 in MSTrypsinogensPRSS3MGAMPRSS3P2Calcium-binding proteins and calcium channelCALM1RYR2RYR1EFHD2MRVI1ITPR1Skeleton proteinsMYH9ACTBMYL6TPM3TPM4TTBK2KIAA0368MYL10MAP4TPM1TPM2ECM1ENC1COL6A5Protein translocationPLIN3KIF26BKIF1BEXOC7ABCA2Heat shock proteinTranscriptional regulationYBX1TACC2RPRD2EEF1A1P5MSH5ZNF462SETD1BHIST1H1CFANCBETAA1ZFHX4DDX60LNeurodevelopmentNAV3PLXNA2ASPMEnzymePRSS37PLPP6ATL2AKAP6

Paper: PMC7039973
